Paper: PMC3968145 (part 1 of 2)
Gene lists read by software from the paper's tables and supplementary files (Rummagene). Names were converted to human gene symbols, whatever the organism studied; row order is not kept.

Column: pone.0093388.pdf-1-ymbol
Genes (6): CREBL2, SPCS1, POLR2K, PRKCSH, PRKCH, TERF2

Column: pone.0093388.s009.xlsx-network_in_ND-The_co-expression_network_between_lncRNAs_and_mRNAs_in_ND
Caption: while the network derived from controls included 346 negative pairs and 70 positive pairs (**Table S7**)  The co-expression network between lncRNAs and mRNAs in MDD. (XLSX)  Click here for additional data file
Genes (348): FYRD1, MYRIP, AKR1B1, CHMP4B, CKMT2, MYDGF, HIGD2A, SYNE1, EDF1, SLC35D2, AHCYL1, PPP1R2, ZDHHC20, TSSK4, TMEM254, PPME1, MTA2, COX6B1, PPP2R5E, PLGLB1, UBE2Z, ARMCX6, FNDC9, MAP2K2, PAIP1, CTSK, CREBL2, MRPL37, ADSL, SIRAL1, RNF14, HIKESHI, PUS7, RPL31, CCT7, IDH3G, DAD1, NELFB, RCC2, SAE1, GSTP1, GOLPH3, POLR2K, DDB1, MRPL53, NIPSNAP3A, TIAM1, EIF3D, GTF2F1, ABHD17B, WBP1L, RAB6C, NKIRAS2, SPATA31G1, PSMD10, CDR2, RPL15, HAUS1, COPG1, TTC39C, SRD5A3, COX5B, NKAP, ALDH18A1, HINT2, ATP5PB, PTPN9, POP4, SRPRA, PDRG1, SYPL1, ZDHHC5, GANAB, GPN3, CLDN20, ADRM1, LMAN2, STRAP, KMT2C, SSR4, IFT46, VPS25, MED29, EIF4H, FNTA, DNAJA2, MAP1LC3B2, TTC1, NFU1, CCT4, COPS2, H2BC13, CIAO2B, RNF40, RHBDD2, LHX4, RAB1B, AZIN1, KPNA6, CHTF8, SLC24A1, TOX4, ATP8B1, KIAA1191, CNOT9, DHPS, NDUFA8, CNIH1, TIPRL, GPX2, SEC62, C8orf76, TADA3, NME1-NME2, OAT, CIAPIN1, MGAT2, LCE3D, CD82, TTC33, CAPNS1, ALKBH5, HSPA4, EXOSC1, ZCWPW1, EFCAB14, TMEM9B, LSM14A, DNAJC8, ELP5, VPS11, VPS37A, NIPSNAP2, SSNA1, PCBP2, THAP11, ZNHIT3, ATL3, ELOF1, ATPAF2, TEX261, LIN7C, PDE6D, COQ5, ETHE1, CETN2, TTI2, CSNK1G2, BCAP31, XRCC1, ATIC, NR1H2, UTP4, PLEKHM2, A2M, MRPL11, YY1, UQCRC1, NPLOC4, SASH3, NOMO1, RUVBL1, APLF, DNAJB9, UXT, RANBP9, POLR2E, EIF3L, FXR2, CHMP6, LARP1B, TAF10, EHD4, ASB6, UFC1, LEAP2, MFAP1, TMEM216, RILPL2, PRUNE1, HSBP1, GFUS, DEDD2, CDIPT, APEH, MTX2, FAM89B, SGTA, PHF2, EMP3, UBL5, PPP1R7, ZNF416, PIGK, HNRNPA3, GPANK1, TUSC2, GLG1, SLAIN2, TOB2, GOLGA8B, MRPL45, KIAA1143, DCAF12, GOT2, C2orf42, EIF3K, IGBP1C, FOXK2, DRG2, ZNF778, ATP1A1, TBC1D13, EIF6, MRPS18A, EIF3M, PPP4C, RAB35, CYP3A5, PZP, C2orf76, NOB1, ATRAID, CHCHD4, PTDSS1, FAM32A, TIMM9, ANP32B, IPO7, UBE2Q1, HAUS2, UQCR10, PARP1, MED18, KCTD10, HMG20B, FOXO4, CCNY, DFFA, DCAF7, UBE2G1, PPP1R16B, FAU, FAM153A, PSMC4, SMIM19, PDIA3, ZFPL1, RPL23, POLDIP2, UBR7, MUL1, STIP1, APEX2, NOA1, ACLY, SELENOK, SLC35E1, RPS27, PPP2R1A, GPAA1, PRKCSH, EIF3G, PAK1IP1, LRRC59, ORC5, UBE2K, RBP2, CDK8, LRRC47, RPL29, PCMT1, EI24, KCTD5, DRG1, DNAJC14, SLC25A11, GET3, PIGU, UBL3, COA1, CRKL, SPCS1, CTSD, MIF4GD, UQCC2, EMC3, DCK, MRPS11, TRUB2, EEF2, ERGIC3, CRLS1, PSMD13, FIBP, CREB3, CEMP1, GPR108, C14orf119, H2AC21, WASF2, GSK3A, YJU2, SLC30A5, RFC2, INTS14, ANAPC7, H4C14, COPZ1, UBE2Q2, PPA2, PUS3, MEA1, HDGF, TNFAIP1, ERH, COX5A, AAR2, ILRUN, PUM1, YTHDF1, TCP1, CSNK2A1, BFAR, DDX20, UTP6, MRPL49, MCFD2, TXNL1, DNPH1, TERF2, UBL7, TRAPPC3, GABPB1, FAM50A, CIAO2A, NDUFA12, PSMD3, NDUFAF3, CCT3, EIF4A3, RBMX2, CLPTM1, SUB1, CWF19L1, RRAGA, NDUFA6, CDK2AP2

Column: pone.0093388.s009.xlsx-network_in_NC-The_co-expression_network_between_lncRNAs_and_mRNAs_in_ND
Genes (184): EXOC7, EMC4, MGAT2, YTHDF2, DCAF7, DDX24, DHPS, CYP3A5, ECHS1, TADA2A, CSNK2A1, CDK4, RBMX2, GOLPH3, DYNC2I1, MLEC, UBXN2A, NUP54, TRAPPC4, LCK, DAD1, VPS4A, PRPF19, PCMT1, MTA2, RPUSD2, ATPAF2, MRPS7, TTC39C, SLIRP, UBE2Q1, UTP14A, SMARCD2, PSMD3, EIF3M, CIAO2A, PNRC2, COPS2, HTR2B, IDH3G, ATXN10, DRG2, UQCRH, HAUS1, MRPL35, NDUFB9, MRPS18A, MSMO1, LRRC59, BTBD1, PPP1R7, CCT7, FDFT1, ADSL, SPOUT1, COPS4, MRPS11, PPIB, FAM168A, MCM3, ILRUN, PSMD13, GCLC, FBL, SHOC1, ACLY, NUP188, HARS1, POLR2H, FUBP3, PIGS, GLUD1, HYOU1, TFB2M, TOMM20, COG2, AARS1, SND1, COPZ1, CCT4, APEH, SIRAL1, TXNL1, CIAPIN1, POLR2K, NOL10, CDK8, PGRMC2, ALKBH5, FARSA, CCNG1, EIF3K, LRRC47, TPI1, NSMCE1, SRP68, ATRAID, NOB1, COMMD1, DMAC1, RAN, STOML2, SRM, AAR2, DFFA, EIF4H, EIF3I, PAK1IP1, NUCKS1, FKBP3, ZWILCH, IER3IP1, MPI, MRPL24, RANBP9, FIBP, AKR1B1, RCC2, ZCWPW1, MRPL37, SEC61A1, LPAR6, LZIC, ELAC2, TMEM248, SSR3, NMT1, LPAR2, UQCC2, MRPS27, GET3, VPS11, GPR108, LARP4, MYRIP, MRPL45, NPLOC4, TTI2, GTF2H2C_2, UQCR10, PRDX1, APEX2, CYB5B, MRPL46, GOT1, BFAR, ALYREF, SNX17, DDX20, RALA, PPME1, CYB5A, COX5B, ZC3H7B, SAE1, ILF2, PHB1, CRCP, AP1M1, ABRAXAS2, H2BC17, SMIM19, NOP16, PSMC4, EI24, MRPL11, UGDH, PPM1G, DNAJA3, TOMM5, TERF2, RTRAF, RUVBL1, SNRNP40, MRPL17, MOGS, VPS25, SCAF11, RPS17, DNAJC8, VRK1, TCTA, P4HB, HCCS

Column: pone.0093388.s003.xls-different_lncRNA-Unnamed_12
Caption: patients and controls. RVM t-test revealed 2007 differentially expressed lncRNAs between the two groups (**Table S1**)  Profile of differentially expressed lncRNAs. (XLS)  Click here for additional data file
Genes (97): PPP6R3, RNASEH2B, MAT2B, IRF9, NDFIP1, FAM120B, SECISBP2, P2RX4, E2F5, GUCD1, ZFYVE19, STK39, HLTF, ZNF23, DMTF1, MRPL46, EZR, LIMK2, FNDC3B, RPL27A, DNAJB14, TPD52, KCNH3, GCSAM, LCP2, DERL2, SPOP, DDIT4, RPS27, CDC27, RPS20, CD46, KDELR2, CDR2, RPL41, CEP126, UHRF2, KARS1, ENTR1, RBM25, SSBP3, PRRC2C, COX20, POLR2L, OGA, CYP1B1, PABPC1, FMR1, CXXC5, PPIA, FLI1, RPL13, FNBP4, XPO6, NRDC, POGZ, NFKBIZ, NFIA, SLC20A1, MITD1, NCR3LG1, SETD5, ARPC2, DLAT, NME9, DNAJC8, CCS, IKBKG, EIF3L, TPP1, ACVR2A, OTUD4, ATP13A3, ARHGEF26, COQ5, RPA1, EPHA4, SF1, CEP250, TSN, MRTO4, HADHB, MRPS6, ITPRID2, PPIL1, TSHZ1, SCP2, NEUROD2, SMAD1, LEMD3, NDUFB5, SUB1, ABCD3, VCPKMT, INTS9, RIOK3, KANSL1

Column: pone.0093388.s003.xls-different_lncRNA-Unnamed_13
Genes (1051): RECQL5, ZNF148, MSL3, ITPKB, SUB1, LRPPRC, DHX15, LIX1L, TET3, NACA, LTK, ZNF710, RAB2A, NCOA3, TPD52L2, HS6ST1, REV1, FAM120A, PHRF1, SOS1, HK2, SLC39A11, IRF9, KANSL1L, NBEAL2, IGF1R, PHGDH, DGUOK, MAMDC4, GALNT2, IKBKB, NEK8, WLS, CDC123, SUZ12, VPS29, UBN1, TMEM87B, PBX1, DOCK11, LRRC8D, SEC24D, CIAO1, SPON2, SSBP3, CLK1, STARD9, FGFR2, BACH2, CCNY, SPON1, SRSF11, RNF24, MGAT5, SLC22A14, MON1B, ZNF232, LETM1, RAF1, DCUN1D2, ABCC5, YWHAB, IGFBP7, SKI, ACSL4, PHF21A, TLN1, GNPAT, OSER1, RIPOR2, SF3B3, CTNND1, GFRA1, MGME1, CNOT9, DRD2, TTC34, SLC35D1, CTBP2, DNASE1, LIMK2, RPL13A, ZC3H15, NAA60, RAB1B, MAP4K4, NQO2, TNFRSF1A, PRKAG2, NOL9, SLC47A2, WHRN, ZBED3, OTUD1, PSMB1, SNX5, RERE, PDE2A, EDEM3, PTPRC, ACCS, PXN, CD58, CHSY1, CCNT2, GSTZ1, NCAPD3, SLC27A4, UBC, KCNC4, ESRRA, ANAPC5, SRD5A1, AK3, SCN5A, ACLY, GK, CAPN8, AGBL5, RAP1GAP2, TELO2, SLC20A1, EWSR1, OXA1L, CMIP, MCF2L, RPS13, FLI1, SLC7A2, AVL9, COA5, PLEKHG3, PIGK, TRIP10, SUCLG1, PRRC2C, DENND5A, RACGAP1, RBMX, SMYD2, NCOR2, GALNT1, PICALM, SEC31A, NIF3L1, ARHGEF6, XPO6, FAM135A, MBNL1, RBM6, CWF19L1, MBNL2, ANTXR1, ABCB8, ATP2B3, AHRR, LPCAT1, ESYT3, HNRNPA1, HPS1, MRPL49, PXK, PNPLA3, SFPQ, TSPAN18, MR1, FOXK1, PCSK9, ANP32A, FNBP4, TM9SF3, EHBP1L1, GNAO1, ACTN4, TTF2, DAPK2, MADD, ANKZF1, TNRC6A, ST8SIA5, SOHLH1, PSMA3, TAOK2, STK35, FOXJ3, RPL18, NFE2L2, ERCC3, DYSF, CHD7, DNAH7, SAMD11, ASPSCR1, MAN2A2, RRP7A, NOCT, TPGS1, PRDX6, UBP1, PCNX4, TFB1M, HMBS, YBX1, PALD1, CCAR1, JAZF1, MIPOL1, ABCA3, CALM2, SUV39H2, ZNF439, PRKCE, PLXDC1, PCBP2, LETMD1, RBMS1, PCDH18, PCID2, MME, USP24, FBXW2, B3GNT2, DENND3, CNOT1, LRP5, NADK, HNRNPA3, ZHX2, EIF4A1, PCGF2, USP3, NISCH, TGFBR3, RAPGEF1, FBRS, SRP72, TMEM181, CDC42BPA, CORO1C, DIPK1A, NR2C2, CISD3, MYO7A, FRMPD3, RPAP2, MED28, NXNL2, DIAPH1, TPM1, KCNQ1, H3-3A, USP39, MSLN, KCNJ15, OSGEP, LVRN, PKP4, KLF7, TBC1D1, DAGLB, TARBP1, FAM149B1, FBLN2, CAT, UBE2E1, IWS1, TMED4, PCNX3, WDR33, COG8, CELF2, FMR1, TRAF4, FAN1, APEH, ETV3, ACTN1, NFIA, SRSF4, MYLK, ELMO2, DYM, TMEM260, TRAK1, PKNOX1, APOBEC3G, PRDX1, RNF213, HLA-DQA2, FUS, TENT4A, SPTSSA, POLR1A, WDFY2, UBE2D3, ABR, OGA, LRRC40, TRIM33, TMEM154, ZNF496, MAEA, EML3, MRPS5, WWOX, ANKRD13D, MEGF6, KDM4B, NPAS2, TTC39C, CHD4, UBXN2B, ITPRIP, TP53RK, RAB20, ZKSCAN1, CKLF, PPP2R5E, INTS11, WRAP73, RPRD1A, ARHGEF17, EIF4EBP2, N4BP2L2, ATP5MK, SPPL2C, KIF7, MAP10, MBP, SPATA18, SPTBN1, IFRD1, TIMP2, NRDC, ENOX1, CHLSN, EEPD1, RIPK1, GATA4, ABTB2, ZNF638, LRRC74A, TRIO, ADORA2B, TTYH3, LUC7L3, RAB18, UBAP2L, HNRNPH3, CHCHD6, TFB2M, MRFAP1L1, NOTCH1, CACNA1C, BID, NFKBIZ, DUSP16, DDX17, ERICH1, RARA, CDH22, RBM39, CEP43, TAF1, ZFTRAF1, TM9SF4, SYCP2L, LRRK1, SRRM1, UBE4A, FHIP2A, AXIN1, ST6GAL1, LRRC58, AFF1, SUSD3, TTLL11, LHPP, ATXN1, KANSL1, ADD1, PRPF40A, PRDM5, ELP4, ANKRD17, TAF15, COLGALT1, BCL6, DOCK5, ADAMTS12, SSBP1, CCDC82, FAT1, PPP3CA, TNRC18, SNX1, ADAR, FOSL2, FYCO1, SGCE, PTGFRN, PABPC4, GLOD4, CD44, CSNK1A1, BCAR1, IDS, PEDS1-UBE2V1, U2AF1, LPP, SYNCRIP, PACSIN2, LRRC75B, MICAL3, SPPL2A, GAB2, MEAK7, COPB2, MDH2, DPH3, ADAM11, NEK7, DDX18, TTC28, CLNK, PCNP, EPHA2, ULK1, CDYL, DDX53, ANXA5, ZBTB46, BRI3, NABP1, CRBN, TPRA1, PNISR, KCTD15, PADI3, MAU2, RAB21, HNRNPC, WARS1, ITPR2, MPLKIP, CCT5, STAT2, SNRPD3, ZCCHC14, RPL22, MAPK1, CTNND2, ALPK1, TFDP1, DFFA, RAB40B, SETX, CSAD, AOPEP, PTTG1IP, APTX, PPM1H, ARHGEF3, POFUT2, B4GALNT3, DOT1L, APPL2, PHKG2, CTNNA1, CD276, CHKA, MTSS1, PTPRN2, ETV6, IL17RB, RBMS2, PPP2R5C, RBM5, VMP1, PDP2, CACNG8, AHCTF1, PREX1, COX7A2L, ASXL1, OBSCN, TNFSF10, PPP2R2C, ZNF775, NIBAN1, TBL1X, RAB1A, ZRANB2, PABPC1, DCAF8, ANKRD10, TSLIG2, CTTNBP2, TBXAS1, CUX1, MBOAT2, DENND2B, LRRFIP1, GNA14, PFKFB3, FAM120B, NAB1, IL1R1, CPEB4, HNRNPD, LMO1, FLNB, ZDHHC6, IGF2R, RPS27, ZC3H8, SF1, GLS, MEF2A, AKR1C1, PTRH2, FBRSL1, TACC2, XKR6, RSKR, LYPD6B, AP1G2, FAM114A1, SLC4A2, APRT, PCSK6, SMAD3, PRRC2B, IQSEC1, PRKCB, BOD1L1, KIF21B, ZEB2, SLC32A1, DTYMK, GSN, GALNT17, METTL22, RBM25, ERI2, ZNF683, ZCCHC2, PABPC1L, MACROH2A1, USP10, MMP25, ARHGEF10L, TPCN1, NCK2, SLC35E2B, PZP, FBXO6, MYPOP, PIK3AP1, NUCKS1, TMEM63C, CLMN, R3HCC1, TRMU, RCSD1, NKTR, MSI2, ENTREP2, SYT2, PRR5L, HNRNPA2B1, ZZEF1, EXOC3, RNF220, MATK, DDX42, APBB1, SSU72, MTCL2, PLCL2, RNF31, PYGL, SPG11, SERPINB6, MIPEP, TRIM25, CLPTM1L, ZFC3H1, SIAH2, CD164, PACS1, COL5A1, PANK2, CREBBP, NAGK, CCDC14, ENOX2, WDR81, PTBP2, STK36, MAP4, SLC38A1, BRD8, B4GALT5, RAB31, MAML3, EXT1, VCL, KCNT1, LARGE1, WNT9A, RBM14-RBM4, EHMT1, GOLPH3, ABCD3, ZNF655, ZNF24, VTI1A, SERINC5, POLR3H, HMGN4, RNF152, HUWE1, RPL30, TRIM56, DMTF1, HDAC4, SPCS3, FOXN3, FARP1, NUFIP2, AK8, XDH, KLC1, PTPMT1, INPP4A, CYTH1, KIF22, ITPK1, ZNF592, SEC14L1, SERPINF1, CNOT12, MAPT, PSMD7, MLXIPL, ST3GAL4, ATG7, TBC1D8, PHC2, AQP1, BCOR, ITPRID2, HPCAL1, USP48, NUDCD3, RXRA, SPTBN2, PMS1, DYNC1LI2, P2RX4, HNRNPH1, MTMR4, DAZAP1, SVIL, PARP4, ZFR, FAM107B, NDUFV1, KHNYN, PPM1L, ATG4B, PTAR1, GTSE1, SH3BP5, IQGAP3, RHCG, COX20, NHS, RSF1, GLB1, CUL4A, TNS1, HFM1, TTC17, ATG16L2, LIN52, EIF2B1, TMEM41A, RTN4, ATXN2L, CAMK1D, CPT1A, ATP6V1C1, NME4, ACSL1, TUT4, BCAS3, TMEM165, AIRE, CHST11, TSPAN14, DRP2, ZFHX3, DNAJC5, CCDC50, STIM1, DOCK4, PCED1B, GAK, ELL2, PTK2B, MTCH2, IL10RB, PDS5A, RABGGTB, PHKA2, TRANK1, NFYC, PSMD13, CEP295, SLC9A8, FBN3, SMARCA5, TUBGCP3, PPP6C, AP2A2, ZNF257, LTV1, SLC6A3, ZNF516, UBASH3B, DCLK3, HABP4, PKNOX2, YJEFN3, RIOX2, CSNK1D, PGK1, ADGRG1, RPL22L1, RPL13, ASPH, NDUFV2, WAS, CCDC85C, GTF3C4, SLC38A7, VOPP1, DGKG, SNX10, BCL2, GSR, CRELD1, CEP95, NINJ2, CDK5RAP3, ENSA, ERGIC1, LRMDA, PHF10, BAHCC1, PTPN18, SLC38A12, CCNL1, PSD4, TRAPPC12, SRSF7, INPPL1, FNDC3B, SIPA1L1, NUP210, RNF149, TPR, NR3C2, IFFO2, MCEE, ATP13A3, MFF, AZIN2, LBR, MAP3K5, SETD5, DISC1, DUSP5, RMC1, EFHD1, CCDC88C, MSRA, TFDP2, CTC1, ATP8A2, WDR43, ARHGEF4, RPS6KB2, MELTF, CAPRIN2, DGKD, ZNF512B, ATP11A, CD46, ZNF304, POLG2, TFG, RBCK1, MIA3, PNKD, FGF3, RNPEP, NDUFA10, IFT122, APMAP, CAMTA2, SBF1, HSP90B1, DEK, WDR89, EPB41L5, HUNK, ZNF407, SHB, PSAP, FBXO45, BBX, CAPZA1, TCF7L2, OSBP2, PDK1, MFGE8, NPEPL1, LYN, RGS12, MECOM, PRKCH, PON2, MCRIP1, PFN2, PPFIA1, SS18, MSH3, PRKAA1, TSC22D3, COL2A1, HAGH, KDF1, LARP4B, MPRIP, GNAS, POLE3, AGPAT4, MYC, FGF14, HNRNPU, SATL1, ARHGAP26, PPFIA4, RUFY3, CREB3L2, LRCH1, BRD1, ANKRD40, GTF3C5, ACTR3, SNX12, MAPK8IP3, TRA2B, GLRX3, YWHAG, RAD51B, POLD1, WSCD1, NDEL1, PHF13, RSU1, SCUBE1, CELF4, SUN2, TPP1, DDX3X, NARF, LGALS8, SLAMF1, ECPAS, CAMKK2, INO80C, MDM4, ASAP1, CBX5, SEC22A, MRS2, FRYL, SREK1, RABL2A, TERT, EGFR, ZDHHC24, PEX26, JUP, ROCK2, GNB1L, TBC1D10B, CAMK2B, USP34, GNB1, HADHB, EEF1D, PIGG, RCOR1, SMYD3, AAK1, ARFGAP3, TBC1D22A, SPAG9, ATP8B1, TIA1, FUBP1, AKNA, RMND5A, NRAS, PTPRJ, TBL1XR1, CR1L, SORCS2, NAP1L4, ZFX, MYOM1, MCL1, NTMT1, RTRAF, HAX1, ZBTB20, MKNK1, MGRN1, RPRD1B, GSPT1, FGFR1, FRY, ARHGAP25, ST14, ZNF337, MTR, ALG13, SON, TOR1AIP2, GPI, CMTM7, PTDSS2, ANKRD11, GNG5, IL6ST, ZNF26, CARS2, TMEM35B, TMEM131L, UBAC2, INSIG2, GNG2, PDIA4, CCS, CDC27, SRGAP2, GUCD1, HNRNPUL2, EPS8L2, RHBDF2, SSH1, LDLRAD4, DDX5, VPS41, SPMIP4, ABLIM1, EOLA2, SF3B1, TBC1D2, FHOD1, CCDC142, EZH2, KPNB1, MED15, PGS1, HIF1A, PIK3R5, RC3H1, TOMM5, MMP14, INPP5D, SLCO3A1, SLC12A8, SEMA4D, UBE2G1, FAP, PFKFB4, KIAA0319L, FOXP1, SECISBP2, TLE5, TFE3, TADA2B, ESRRG, DYNLL2, ARPC2, C1orf174, CDH15, CAPZB, JAK2, BCAR3, QTGAL, CFLAR, XPOT, ACIN1, YY1, PRPF38B, WDR37, KCNH1, DDI2, AGT, PELI2, GNA12, BACH1, SLC38A2, LRRC8A, PSME3IP1, DNTTIP2, MYH9, ONECUT3, WDFY4, RARS2, LRRC20, ST3GAL1, ST3GAL3, EPHB1, SLC35G2, MYO1F, SULT1A1, ERI3, ZXDC, YTHDC1, ACSL3, MRPL21, RASGRP4, HDLBP, TPM4, SLC30A1, RAB12, RNF114, ARHGAP19, UHMK1, MARK2, SREBF1, GPBP1L1, EXOSC9

Column: pone.0093388.s003.xls-Fold_Change_cut-off-1_5-Unnamed_13
Genes (237): FUBP1, PFKFB4, CELF2, ARHGEF6, ZC3H15, YTHDC1, ECPAS, PON2, HNRNPA2B1, GAB2, ASXL1, DMTF1, TRIM25, FNDC3B, OSGEP, TMEM181, PPFIA1, EPHB1, MIPEP, PANK2, ACSL3, SLC27A4, ITPR2, VPS41, ATP6V1C1, ZRANB2, PACS1, GK, SLCO3A1, USP48, MAP4K4, PTPRJ, MBP, LIMK2, SNX10, CKLF, HLA-DQA2, NDUFV2, TBC1D1, SVIL, CRBN, NRDC, SREK1, UBASH3B, TM9SF4, OSER1, RNPEP, ADAR, BOD1L1, RAF1, SPTBN1, DGKD, MME, BBX, NFKBIZ, DENND3, SOS1, UBAP2L, TRAPPC12, QTGAL, FHIP2A, NCAPD3, HNRNPH3, GOLPH3, PFKFB3, RAPGEF1, SON, PRRC2C, VCL, ETV6, ACSL1, IFRD1, ZC3H8, TMEM154, HPCAL1, SORCS2, RNF213, PCID2, CLK1, TBL1XR1, PABPC1, BCL6, MELTF, MED15, JAK2, MAML3, SKI, WARS1, TPM1, ZXDC, EXT1, PRKCH, SUCLG1, MKNK1, KANSL1, YBX1, DOCK11, DDX3X, MBNL1, TPD52L2, USP39, MGAT5, CLPTM1L, TBL1X, GLRX3, HIF1A, DYSF, TGFBR3, SRSF4, DOCK4, TRA2B, LUC7L3, HNRNPC, CAPZA1, GALNT17, XPO6, NOCT, SPTBN2, ADD1, ATP13A3, NAB1, NFE2L2, TMEM165, KCNJ15, SEC22A, ZNF407, TTC17, ARHGAP25, EPB41L5, CCNT2, FUS, ACIN1, CTBP2, CUL4A, FNBP4, CMIP, PTK2B, LRRC40, ZNF516, AKNA, MSI2, SEC24D, LARP4B, HNRNPH1, NIBAN1, CHST11, FLI1, ABCD3, DOCK5, ANKRD11, BCL2, RMC1, STAT2, SMAD3, PREX1, ITPRID2, TFB1M, LRMDA, LBR, NR2C2, CORO1C, EIF4A1, PZP, CALM2, RBM5, SUB1, UBXN2B, FLNB, RNF149, UBE4A, SLC20A1, SEC31A, DNTTIP2, PIK3AP1, FAM120A, CREB3L2, LPP, BRI3, RBM25, CAMK1D, AHCTF1, ASAP1, FBXW2, ERI3, PRPF40A, ZCCHC2, RAB1A, ANKRD17, LPCAT1, ATG4B, IL1R1, PRKCB, IGF2R, TMEM131L, PPP3CA, RPRD1B, ZNF439, ACCS, TPM4, ACSL4, TNRC6A, DUSP16, ELL2, PHF21A, SRGAP2, AVL9, TPP1, ARHGAP26, CD46, KPNB1, TNFSF10, CCNY, TCF7L2, NCOA3, DDX18, ALPK1, RTN4, VTI1A, PRRC2B, TFG, CEP43, WDFY4, HNRNPA3, BACH2, IGF1R, TUT4, N4BP2L2, PRKAA1, B4GALT5, ABLIM1, ZNF638, LYN, SETD5, TAF15, CCDC82, NDEL1, ALG13

Column: pone.0093388.s005.xls-upregulated_genes-Unnamed_2
Caption: the most enriched GO targeted by the up-regulated transcripts was “peptide secretion (GO: 0002790)” (**Table S3**)  Significantly different GOs targeted by differentially expressed genes. (XLS)  Click here for additional data file
Genes (66): EIF2AK2, PPL, SLC15A2, DYSF, RNF213, OR51V1, MGAM, GNAT2, APOL2, APOA2, TRIM25, SLC10A1, LPAR6, OR2S2, HTR2B, OR2M4, LCE3E, TRIM22, TAS2R4, MLNR, LCE3C, GPR21, BCL6, PARP9, SLC8A1, ARG1, DYNLT1, TTN, MRAP, APOBEC3A, FAM111A, ANGPT2, PPP1R14D, HNRNPA3, CSAD, ABCA1, MC4R, ABRA, TAS2R3, SLC24A1, GBP3, LPP, SMG1, NFAT5, STAT2, MSH6, DPCD, GPR52, CFLAR, SP100, IFNK, LPAR2, MYH10, GPR42, PDZK1, AIM2, PFN2, SP110, LCE1C, SYNE2, ATP8B1, PSMD6, FOXC2, STAT1, FFAR3, SCGB1A1

Column: pone.0093388.s005.xls-down-regulated_genes-Unnamed_2
Genes (858): AP5M1, ZFPL1, UBE2Q2, CTR9, TAX1BP1, FBXO8, XBP1, PLRG1, EIF1B, PITPNC1, NRBP1, TXNL1, MRPL34, GOT2, TRAPPC3, NUMA1, CREB3, ZNF675, EDEM2, AHSA1, AARS1, CAND1, HDAC2, RHEB, CKAP2, ADSL, PDCD10, DPP4, PSME3, ZBTB10, ZFAND6, E2F5, RPL29, KIF3A, DHPS, PIGU, VPS72, ECH1, ZNF319, VAMP8, SLC2A1, MCM5, PPP1CC, CCND2, SCFD2, RAB11A, HADHB, RNASEK, CCT5, CYP1B1, ERH, CSNK1G3, CYB5A, CTSH, ITGB7, UXT, IRF8, CCDC59, PSMD10, UTP4, SKAP1, MAPK9, RSRC1, IARS2, DDIT4, REXO4, CDCA7L, PUS7, EIF3L, POLR2E, CNDP2, FLNA, CD200R1, ATP5PB, VPS25, COX11, NDUFB5, ANAPC16, DNAJC10, TOMM7, RRP36, DDX23, SP4, DPM1, USP12, SRM, YBEY, SF3B5, SLC30A5, MCM6, KPNA5, ABCE1, ACTL6A, DPYSL2, SNX6, RCHY1, FEM1B, RPS5, DCTD, ESD, MRPS23, CCT3, SYF2, FBXO25, ZNF614, CWC22, PHB2, ZNF786, BDH2, ELP4, SKA3, MRPS21, GABARAPL2, MORC3, TDP1, LDLR, ATIC, IDH2, CHTF8, RPL41, POLR2K, UTP14A, UBL5, ASH2L, SLC30A6, ST6GAL1, SLC25A5, CAPN1, EIF1AX, DAD1, AIP, FADD, NEDD1, MDH1, MED17, ZNF75A, TXNDC11, TXNDC12, RTRAF, NCK2, EIF4A3, SYNJ2BP, TP53, CREBL2, COQ5, MTDH, RAB5B, COX8A, DCK, TFDP2, NHERF1, CD160, GFUS, RPL24, TIMM8B, UBA2, PNMA1, PIM2, TBPL1, RPL11, GTF3C6, NR1D2, MRPS30, PDK4, ZNF20, PRF1, OXCT1, ARCN1, OAT, SCFD1, FLT3LG, GTF2B, TMEM91, RPL23, APPBP2, ARHGAP5, GNG7, COG6, NOP14, RUVBL1, SPCS1, PECAM1, PRPS1, TERF2IP, FUBP3, SNRPA, TCEAL8, NSA2, CDC14B, PANX1, ATP5MC1, NR1H2, APP, BID, FKBP3, POP4, TFB2M, NAT10, RRAGC, H2BC12, SMARCA5, BIN1, MAN1A2, UQCR10, GRB2, OLA1, SHMT2, LMAN1, NNT, ALYREF, IL10RA, IKBKE, POLR2C, CRYZ, MAN1C1, PRKCSH, GSTP1, FBP1, ZBTB41, CD180, ZDHHC13, MALT1, CSNK1G2, EBAG9, H2BC5, ODC1, SDAD1, LRPAP1, GLG1, PSMD8, ZNF277, PDIA3, H1-5, PPA1, FBXO4, VRK1, MNAT1, RPS19, JUN, STIP1, STRAP, CENPQ, SNRPB, AK5, STMN1, PLIN3, ATP6AP1, RFC3, FKBP4, PURA, FARSA, TRIM28, EIF3E, LSM3, KDSR, SDHAF1, GIMAP1, DRG2, BCAP31, GTF2A2, H2AC4, H2BC12L, TRAT1, TBCC, MED4, H2AC20, CCR7, SEC22B, GSPT1, DFFA, LDLRAP1, CD5, NDUFB11, SNRPD1, IPO7, WDR36, CBX6, ACLY, TIPRL, LARP7, PIP5K1A, VAMP7, BRK1, RRM1, MTX2, COX5B, HPGD, HIF1AN, NPAT, CILK1, LMAN2, CIAPIN1, GTF2F1, GHITM, EIF2AK1, MYC, CDK2AP1, MASTL, TFAM, FOXO4, IL7R, ABCB1, UHMK1, UCP2, TSR2, EIF4H, PPIG, CRTC3, DCTPP1, MALSU1, APEX1, CIAO2B, BSG, RRP1B, ASNSD1, LIN7C, LYPLA1, PLCG1, NBR1, EIF3F, TAF12, RAB2B, SPTAN1, SPN, C1D, H2BC9, LCK, MRPS35, WEE1, UGDH, STRN3, EID1, CST3, MAL, NOA1, SBDS, ACVR2A, ZNF429, CPSF2, ZNF256, CYCS, SEH1L, MSH2, NIFK, INTS13, ORC3, CYB5B, AGPS, ILF2, API5, AASDHPPT, PRPF40A, MRPL17, ZNF304, SELENOT, ING3, UBE3A, HOOK3, MLLT3, UBE2D2, NOLC1, POLR2B, RNF7, NDUFA12, TMEM109, PDRG1, SNRNP27, SUCLG2, RBM38, VPS11, ZNF845, SQLE, CCDC91, POGLUT1, PWP1, SRFBP1, SNAP29, ITGA6, HSPA4, ZIK1, DOK2, CUL5, EXOSC9, HSPB1, POLR2I, SUPV3L1, PARP1, ACO2, GPAA1, NAE1, HADHA, TADA2B, SELENON, H1-4, ISCA1, LGALS3, NAA38, CCT4, SLC25A20, PSMD13, RWDD2B, ANAPC13, SPOCK2, CRCP, NDUFA2, RAB1B, H2AC11, ATP6V1A, SLA2, RPL39, DDX24, CHMP6, MPI, ZNF626, ZMYND11, SF3B6, NMD3, RPS29, TCEA1, PRPF19, RSL1D1, ANXA5, CDKN1B, MXI1, HSD17B12, RPS6KA1, TOB2, COG5, MSMO1, CNEP1R1, HACD2, H2AC7, SEC62, KLF9, EEF2, PRKCH, POLR1B, RPL9, HNRNPA0, ADK, NARS2, PPP3CC, MRPS11, EIF2S3, S1PR1, SMC3, RPL34, TAF4B, MLX, NOMO1, LTB, MYDGF, METTL14, LIX1L, LDHB, NRIP1, ALDOC, EDF1, SNX9, TUSC2, ATP6AP2, HCCS, ADAT1, HIGD2A, CCT2, RAD51C, VTA1, CHMP4B, PCCB, SRP54, PPIL1, PPP2CA, HSF2, NSMCE3, ANKRD13C, UBXN2A, SGPP1, TOMM70, RAB29, CIAO2A, GTF2H1, UQCRH, STAP1, TSG101, NDUFA6, VPS35, ETFA, GNA11, HYCC1, NCKAP1, RNF125, GLO1, NRM, SLC30A9, FUNDC1, POLR1E, AHR, P4HB, KLHDC3, NKAP, URI1, EIF3M, EEA1, VIPR1, SCD, ORC5, CPNE3, SUMF2, PGAP6, BTBD1, SCYL1, RNASE6, SERPINB9, FANCF, NEDD4, RNGTT, BZW2, HABP4, VBP1, CDKN2AIP, DNAJA2, TARS1, CSTF1, RPS12, DCAF12, RPL27A, KCNN4, SESN3, EIF2AK3, COG3, PCNA, PNRC2, MLEC, H2BC21, RNF168, EIF2S1, MTA2, DNAJC8, ATF1, H2AC21, GIMAP7, ETHE1, GDI2, ITGB3BP, CNIH1, SKP1, NDUFA9, SLC35D2, TRAM1, NDFIP1, PPP2CB, APLF, AP2M1, UBE2L3, RAD50, LSG1, TMTC3, RFK, FAU, HAUS1, EXOSC1, CDC34, DRG1, DUSP12, YEATS4, DDX21, MRPL51, APPL1, EIF3I, MOCS3, NDUFC2, TRIM27, WWP1, PTK2, SUB1, ARL6IP1, CGRRF1, TAF7, GABPB1, MCM4, COPS2, FBXL14, INPP5B, CLN6, PAX5, TOMM5, PCBP2, ATG4C, EIF3C, TRAPPC4, CTCF, MRPL49, SRSF8, NOG, PPP1R16B, XAB2, MRPL3, ERG28, POLE2, RBX1, SNX16, THAP11, TIMM9, ITPKC, LRPPRC, MAF1, SIT1, IMPDH2, GMCL1, MID2, LIN54, YWHAE, MCCC2, SEC11C, GPX1, SDHC, EPRS1, MRPL45, HAUS2, ZNF416, EIF3G, OLIG1, IDH3G, SNRPB2, SRP68, PFDN1, LBH, PSMC4, CETN2, TPI1, TICAM2, CD3D, DUSP11, GGA2, NSMCE1, DDX1, RALA, IPO8, AHCYL1, RRAGA, RNF26, ICMT, UTP6, AGGF1, SELENOK, ITK, CD3E, GMPS, PSMA2, RUNX3, EOMES, EBF1, ST13, COX6A1, CHMP1B, TPMT, ATP6V1E1, GANAB, PEA15, FUT8, UBE2K, IL27RA, CZIB, GPATCH1, IFT57, UBR7, NUP155, ZNHIT6, ZNF92, APOBEC3D, NR1D1, SLIRP, ANAPC7, ZNF570, RSL24D1, SNRPD3, ID3, LCMT2, MPHOSPH10, MTSS1, SRP72, HACD3, RPP14, MLF2, SSBP2, PNPLA4, NDUFA8, ZNF543, RPL12, RHBDD1, HIKESHI, SLBP, CD247, CHCHD4, AZIN1, ETS1, ATF7IP2, PKIA, MRPL46, TERF2, ITM2C, NCR1, BCL11A, CAMLG, ACTR1A, SMC1A, TRA2B, POT1, ERGIC3, GRAP, EXOC5, RDX, IRF2BP2, PPP1R15A, PTDSS1, HNMT, ZER1, NT5E, PRKACB, SDHB, FADS2, ANXA2, PDPR, SNRNP25, H2BC13, TRIM32, SUMO3, RPF1, S1PR5, RPL7, RNF138, VPS4A, LGMN, MANEA, CCT7, UBE2G1, AGFG2, CCDC47, SKP2, CCNG1, RTF1, ARPC1A, AKT3, POLD3, H1-10, ZCRB1, POLR2H, CD79B, ZBTB6, ZNF17, COPZ1, H1-2, MGAT2, RANBP6, MRPL24, DCUN1D4, MAPK8, GPI, EXOC6B, MRPL47, NCAPD2, RPS27, EIF3CL, RFC2, KCTD5, DDB1, EAPP, RPS28, LEMD3, RPS17, UPF1, BFAR, HLTF, UBE2Z, FCMR, CISD2, PI4K2A, PNPO, TCTN3, NPM1, C3orf38, SAMM50, ILRUN, FAM32A, UTP11, SAV1, RAB35, TOMM22, PRDX1, CAPNS1, HCST, CWF19L1, ABT1, PPP1R7, RRS1, PSMD4, ISOC1, SPCS2, SEC23B, ARFGAP3, COX6B1, PSMD12, SESN1, H2BC17, CDC5L, PPP2R5E, USP11, AKR1B1, NOP58, CHMP7, ZNF681, PLD4, SRD5A3, PDE7A, RHOH, GTPBP10, PSMG2, CDK4, ISCA2, CRTAM, ATP5F1C, SENP2, NUP43, SPOUT1, RPS3A, PRKAR2A, FERMT3, DCAF17, TMX1, MLC1, ATP8B2, PYGB, ATP6V1F, TMEM9B, KLF2, RAB33A, BCL11B, GPX4, LGALS1, IL32, DYRK2, PRDX3, ARL4C, PSMB6, RPS25, FAM3C, CA5B, CLNS1A, USP16, IL6ST, H2AC18, H2BC11, PSMA6, PDIA4, FBL, PAICS, ICAM2, MINPP1
